Paper: PMC4362638
Gene lists read by software from the paper's tables and supplementary files (Rummagene). Names were converted to human gene symbols, whatever the organism studied; row order is not kept.

Column: 12864_2015_1356_MOESM2_ESM.docx-0-SYMBOL
Genes (234): NFATC1 EPHA10 CCDC146 ANO7 MBNL3 RAN MPC1L MFSD2A FSCB TMBIM1 PAFAH2 ACTR1A BRCA1 NECTIN3 LRFN4 SLC26A4 ADCY10 ZNF331 VPS50 TMEM33 LOC728392 KPRP SLC10A7 COXFA4L3 PPP1CC SLC39A3 GATD1 KAT6A RO60 TRPC4AP TIMM8B TMEM38B SERINC3 TMEM229B TKFC MAP7D1 PDPK1 ZG16 FGFR4 AFF3 TAGLN3 CUL2 RPL13 STK32C TNP1 NBAS CBFA2T2 SIDT2 PHLPP2 HGS TOPBP1 MZT2B AXDND1 NOL12 C11orf87 NME5 CLU COPS2 LDLRAD1 PRXL2A UBR4 PLEKHO2 VIP GRAMD1C MLF2 TSR3 TRABD QPCTL PSMA4 MIS18A NLRP4 USO1 TEDDM1 SQOR HOATZ BTRC GRIA4 IGFBP3 ATP6V1F PSMB2 PSMD14 HILPDA CKLF ILF2 C22orf23 GPR35 OR4N5 SMC3 VDAC2 CCT7 CRISPLD2 SIGLECL1 MAGEF1 TAAR8 ZDHHC19 STRN4 TMEM219 FANK1 APBB3 TCTN1 UBE2M EXOC5 KLHDC2 SESN3 UAP1L1 CHRNB1 DECR2 TTLL12 ASB9 NDUFS3 STX5 ENAH HAGH SLC7A7 PTGER1 STAP1 TMX4 AARD PLCD1 ATP5PO CAVIN1 ATG9A CFAP91 NACA GABARAP DUSP15 CARTPT BDH1 TRIP13 TIMELESS LAMA5 TOM1L1 LRCH4 GOSR1 SGO1 CYC1 EID3 SUCLG1 ACVR2A ZSCAN5A PPP1R2C MAP10 SMR3B MAST2 C9orf43 ABCB8 HAUS3 RNF11 TRANK1 GLYR1 MRPL14 B4GALNT4 SOD3 IL33 KIRREL1 COL11A2 TDRD1 ARL3 RGS6 SPESP1 CHMP1A OXNAD1 CX3CL1 RASIP1 PP2D1 SCAMP3 VCAN IL4I1 ENTHD1 OTUD1 SPA17 SUGP1 USP14 PDE7A PARP4 PICK1 ITIH5 DNAJC14 LARP6 COLQ ACAD9 SENP3 GGN RACGAP1 PHF13 FATE1 ATP23 GNG7 CCDC14 MSI2 WBP11 FRK ZNF541 CDCA5 PCNT UBE2T FANCD2 SPATA20 MS4A15 SPG7 DCXR SPATS1 PAN2 GALE NCMAP WFDC10A TMBIM4 TM9SF1 SHPRH CMC2 PDZD2 NR2C2 EIF3H INTS4 DNPEP C10orf105 CTDNEP1 PYCR2 EIF6 AGO1 NUSAP1 PCID2 CSNK2B DNAI2 CUBN GPN1 ZFP91 REEP4 PRKACG HP1BP3 CCDC110 LSM4 CBX5 HBS1L

Column: 12864_2015_1356_MOESM3_ESM.docx-0-SYMBOL
Genes (597): LY9 DLD PIGC EPB41L2 CAV1 PRSS23 C1orf54 GSN RAB11FIP3 ACSF2 SOCS3 KCNH5 BEST1 ACSL3 PEG3 TMEM245 CSPG5 PRPF40A TRIM17 MAMLD1 GDA PITPNM3 KIRREL2 GSTP1 C1orf226 H2BC3 TRAF3IP3 SLC25A25 SPARCL1 DARS1 CD6 ABCD3 HIC1 RNASEK SRPX2 PCNX3 ITGB5 PGM5 RPS27 GLIPR2 ZNF395 INO80D KRT74 PLLP STAG1 ZNF17 BNIP3L TRPC4 GSTA2 LAMC3 SMAD3 PAPSS2 GHITM RNF111 TAF1 SNRPF DNAJC15 TXNDC17 TAF5 NSMAF ACO2 UBE2QL1 WTAP JMY MAU2 UBA5 COL20A1 SLC38A2 DRC4 BRD9 HYPK QDPR GPR31 LYSMD1 CLPX NPR2 MAP3K14 C5 MYO1B MAP3K6 SGPP1 ATP5F1C DYNC2H1 RNF130 TNRC6A NTN3 TECR WDR36 ARL6IP5 RMND5A MSRB3 COQ3 UQCRHL RWDD4 EID1 ETS1 FKBP3 TRIB2 COG4 SAXO2 COL6A3 DNM1 FTL SIGLEC8 CCDC32 PTPA SEC22C CTSL C11orf52 LAMTOR3 MYOF RUFY3 TUBA1A MPV17 ATP6V0C RBCK1 HLA-F IMPDH2 APC BBS2 DUSP1 MAP2 CEMIP OTOR PSAP OGT ITGA2 COL8A1 LONP2 SCN1A CAMSAP2 HIBCH C11orf16 HMGN2 KLF2 TMEM209 TRPC7 FOXC1 NACA BEX3 STK36 GRIK1 CYB5A NUFIP2 WHAMM PLA2G12A RPS23 ZNF32 CEACAM21 HNRNPH1 GPN2 OR4K13 CD63 PHF5A CRYGD LIMS1 SYNE2 ANXA5 TMEM171 TMEM150C ABI3BP DUSP16 SOD1 FKBP10 RAB34 TTPAL PRDX1 IGFBP6 PARM1 TSC22D3 FAM86B1 SLC25A5 BNIP3 PREB PIM1 PRDX3 AK3 EBI3 SLC2A1 TBC1D23 DCN CLDN16 TP73 ARRDC4 ST8SIA1 CEP290 PTPN11 LPGAT1 SRFBP1 GNB5 MGST1 CCN4 NOL8 NUDT4B SLC35D2 HDHD2 IFI6 ITPRIPL2 SEPTIN7 DPYD RBM25 COX8A ZNF672 TLR5 SGO1 RPL37A HOXD9 ZNF583 DYRK3 CPSF4 TSPAN5 EIF2S3 PPP2R1A SUV39H2 SAT1 ASB14 SNX15 CSTB CLDN5 CCDC13 OR52B6 SPTLC1 NCOA7 WASF3 GFRA3 CFAP53 MAP4K4 CSNK1D BPHL ARHGAP9 ITPRIP AKAP7 CTBP1 ANKRD40 APOH NCAM1 CYGB FOXR1 RPN1 ZCCHC3 RRAD DIO3 ACAP1 NEUROD1 TRIOBP NDRG2 MRPS18B KRT6A PAXBP1 CREB5 GYPC NIT2 RABGGTB MOSPD3 ZKSCAN2 CPNE3 FXYD2 ZFR LRTOMT RHBDL3 PHYH ST6GALNAC3 FERMT2 GLTP SP3 APIP LHFPL2 ZBTB22 IFITM1 FDX1 HHIP DARS2 ISOC1 MT2A SLC16A12 GLP2R MAGI1 DNAJB14 SETD5 SKIC3 HNRNPC HSD17B4 SRSF5 LAMB3 PDLIM2 ADAM12 TFB1M MSMO1 RAB11FIP2 RPL11 NOL4L WDR35 ICOSLG SC5D STK17B FAM168B DNASE1L3 SH3BP5 RPL13 PTEN AKR1B15 ABHD5 FAM8A1 C14orf93 SLC1A4 VSTM2A HNRNPDL ARL8A FAM120A IDE PCDHA12 PTPRF DSTN ZNF83 DYNLRB1 WDR7 HOOK2 FAM217A WASHC5 OR10X1 SELP CGB2 GMFG JUN PAFAH1B1 AUP1 CHURC1 IL17RE RAB11A KDM6B SSR1 WWC3 CYB5B TNFRSF10B FOXH1 LACTB2 TRMT61A OTUD5 SDC2 H2AZ1 NDFIP1 HMGCS1 CSMD1 NEFH ZC3H12A RPS27A TMEM218 ZNF461 LYNX1 WNT5A ERC1 TRAPPC2L SLC35G3 RPS28 PRKCH CFAP73 LIMK2 TNPO1 RCOR3 PLPP5 PRUNE2 STAR SSB GNL3L LDLR GLCE UQCR11 SETD2 C1R PRKAR1A SELENOS SPRY2 DMXL1 ARGLU1 FBN3 BRD3 NMI EPC2 PDAP1 ANXA1 RAP1B CIRBP PYHIN1 NTF4 THRB PBRM1 NSUN5 GIMAP5 ZMIZ1 LIPA APH1A RLN2 MYO3A OGN GALC LCAT RIMOC1 CETN2 ZSCAN4 DIDO1 UTRN RAPGEF3 VMP1 IER2 KCNJ9 KCP NUP98 TXNDC11 ZRANB2 TTLL13 TM7SF2 MED13L STX12 PCYOX1 SLF2 KIF5B PSMA6 HSD17B6 TFE3 PPM1K SRP9 LSS RAB5B FAXDC2 TDRD1 ARID1B GRHPR ANTKMT SPATC1L TAB2 SLC29A1 CITED2 SPTBN1 C12orf71 MAP1B ICOS KRTAP13-2 MMP10 TRPT1 B2M THRAP3 OR6B1 LCE2A ZNF664 PURA OR1Q1 NCR3LG1 PLIN2 HSD17B3 KLC1 TMEM41B SLITRK4 ECD FAM120C BCAR1 ZFYVE9 GNB4 UGT2A1 IMPA2 SIGLEC14 DDX1 WWP1 TOP1 SHTN1 UQCC5 GPR15 HSD17B1 TNS2 ALKBH6 RBP1 ABLIM1 GABPA USP40 ATG4A CTHRC1 HLA-DRA DENR CAPZA2 POLE4 SLC39A6 MAPKAPK2 SEC11A LUC7L3 CEBPD OR4S2 CEBPB SIRT5 TMEM50B CHSY1 CIMIP2C CCN5 TIMP3 DDRGK1 EEF2K LSM14A HNRNPA2B1 NNMT SLC9A2 SYDE1 KCTD12 SOX6 RCSD1 RPL39 PMF1 CENPW FRMD8 RFX4 FUS PGR ARHGAP31 ZBTB1 ADGRF1 ZRANB3 TAF5L SLC25A14 MPHOSPH9 KRT28 MAP2K6 INS-IGF2 SH3PXD2B SLC1A2 CTNNA1 NR4A2 CPQ MAN1A1 PLG DDX60L TAP1 MAL POFUT1 EIF2AK3 CLN3 AOX1 DNAJC17 PDGFRB SOCS2 CHML OMA1 INPP5D RPL27 NXF1 ZNRF1 METTL16 PCDHB8 CEACAM7 SYNGAP1 CHST15 SCGN FBXO43 TNFAIP3 MED29 HOMER3 BOD1L1 MMP25 DNAJB12 SCARB1 COL5A1 HNRNPD CAV2 CLCN5 DET1 BTG2 MAGED1 PID1 DBX1 RBMS1 SCD TBX15 UBE2H BTBD3 ASAH1 TMT1A NFIA INHBA GIT2 ARHGAP10 AKR1C3 REV1 TRIM60 PCP4 GRHL1 B3GAT1 PRKAR2B GPRC5C CXCR1 LTBP1 CCNG1 PCCA ANKRA2 NEK9 KDSR HMCN2 ASH1L LYPLA2 IFI35 LRRC58 MTMR1

Column: 12864_2015_1356_MOESM1_ESM.docx-0-GENE_ID
Genes (8): SCARB1 HSD17B1 FANCD2 GUSB GAPDH CAV1 ACVR2A BRCA1
